Gene lists read by software from the paper's tables and supplementary files (Rummagene). Names were converted to human gene symbols, whatever the organism studied; row order is not kept.

Genes (10): C5 C7 SUPT20H C12orf57 C3 C4A C6 PLAC8 C9 C2
Column: ao5c07544.nxml-3-Sample

Paper: PMC12423907
